Source: Rummagene, which extracts columns of genes from supplementary tables. Genes are given as human symbols even where the study used another organism, and not in the table's order.

Genes (7): DACT2, GATA2, LHX1, MSX1, RNH1, SNAI2, TGM4
Column: rsob.220147.nxml-Table_1-gene
Caption: This classification reveals quite specific expression patterns for the eight markers (**table 2**)  Details of expression of markers in the edge region. Here, the rear zone includes the trailing zone and the deep zone. Numbers: (number of sections with expression) / (total number of sections). n/e: not expressedtrailing zoneRNH1SNAI2DACT2MSX1TGM4GATA2LHX1DKK1

Genes (8): DACT2, DKK1, GATA2, LHX1, MSX1, RNH1, SNAI2, TGM4
Column: rsob.220147.nxml-Table_2-Unnamed_0

Paper: PMC9490332
